Paper: PMC7681579
Gene lists read by software from the paper's tables and supplementary files (Rummagene). Names were converted to human gene symbols, whatever the organism studied; row order is not kept.

Column: ott-13-11869.nxml--Targets
Caption: for the treatment of cervical and ovarian cancer (INCAGN02390) and advanced recurrent solid tumors (**Table 1**)  An Overview of Clinical Trials in Gynecologic Cancer and/or Solid Cancer for Immune Target AgentsTIM-3TIGITLAG-3VISTAB7-H3B7-H4CD27/CD70OX404–1BB/CD137CD40GITRICOS
Genes (8): CD276, CD40, ICOS, TIGIT, TNFRSF18, TNFRSF4, VSIR, VTCN1
